Paper: PMC2965560
Source: Rummagene, which extracts columns of genes from supplementary tables. Genes are given as human symbols even where the study used another organism, and not in the table's order.

Column: v1.xml-Table_1-Gene
Genes (20): ABCC9, ACTC1, ACTN2, CTF1, DES, DSC2, DSG2, DSP, EMD, LMNA, MYBPC3, MYH7, PKP2, PLN, SGCD, TMEM43, TNNI3, TNNT2, TPM1, VCL
